Source: Rummagene, which extracts columns of genes from supplementary tables. Genes are given as human symbols even where the study used another organism, and not in the table's order.

Genes (10): MMP9, ADK, GAPDH, ADAM17, SRC, EGFR, AHCY, HSP90AA1, AGTR1, SERPINE1
Column: mmc1.docx-0-Gene

Paper: PMC12008599
